Paper: PMC9047687
Source: Rummagene, which extracts columns of genes from supplementary tables. Genes are given as human symbols even where the study used another organism, and not in the table's order.

Column: fvets-09-846662.nxml--Unnamed_1
Caption: proliferator–activated receptor (PPAR) signaling, AMPK signaling, and steroid biosynthesis pathways (Figure 6B; Table 5). **Table 6**  DEGs included in the PPAR signaling pathway, metabolic pathways, and AMPK signaling pathwayPLIN4SCDAPOA1FABP5GKCPT1BRXRGANGPTL4CYP7A1SLC27A1SLC27A2FUT7PNPLA3FASNFDPSFUT1IDH1LDHALDHBODC1FDFT1GLUD1PTGS1CHIACYP1A1UGT1A6PYGMAOX1PCHMGCRHMGCS1PLA2G2D1ST8SIA5BHMTHMGCS2MSMO1CYP51A1MGLLAMDHD1MVKACSS2RIMKLAAGPAT4RRM2LIPGMVDEXTL1HMOX1FBP1ARG1IDI1SDSDHCR7ALDOBHSD17B2HDCCBR3CSADCMBLNANPAK4AOX4PHOSPHO1SQLEPSAT1PSPHDHCR24OGDHGYS2G6PCGLS2PYCR1GALNT14DEGS2GGT6HALLSSBHMT2CERS6GPT2ACOT2IGF1CCNA2CREB3L3CCND1
Genes (83): ACOT2, ACSS2, AGPAT4, AK4, ALDOB, AMDHD1, ANGPTL4, AOX1, APOA1, ARG1, BHMT, BHMT2, CBR3, CCNA2, CCND1, CERS6, CHIA, CMBL, CPT1B, CREB3L3, CSAD, CYP1A1, CYP51A1, CYP7A1, DEGS2, DHCR24, DHCR7, EXTL1, FABP5, FASN, FBP1, FDFT1, FDPS, FUT1, FUT7, G6PC1, GALNT14, GGT6, GK, GLS2, GLUD1, GPT2, GYS2, HAL, HDC, HMGCR, HMGCS1, HMGCS2, HMOX1, HSD17B2, IDH1, IDI1, IGF1, LDHA, LDHB, LIPG, LSS, MGLL, MSMO1, MVD, MVK, NANP, ODC1, OGDH, PC, PHOSPHO1, PLIN4, PNPLA3, PSAT1, PSPH, PTGS1, PYCR1, PYGM, RIMKLA, RRM2, RXRG, SCD, SDS, SLC27A1, SLC27A2, SQLE, ST8SIA5, UGT1A6

Column: Table_1.docx-0-Gene_Name
Caption: States. Specific quantitative primers (KuMei, Changchun, China) for the 18 transcripts are shown in **Supplementary Table S1**  Click here for additional data file
Genes (10): APOA4, ATP12A, BMP8A, BMP8B, CACNG4, CXCL3, CYP7A1, IGF1, LIPG, SCD
